Gene lists read by software from the paper's tables and supplementary files (Rummagene). Names were converted to human gene symbols, whatever the organism studied; row order is not kept.

Genes (72): MRNIP FOXK1 SYNPO CISH SCYL1 STAB1 SMURF1 TONSL LTB CSRNP1 LRRC32 TBL3 AAMP WDR77 GPI IL21R RPS6KB1 EFNA5 NEMP1 CFAP46 CNR1 H2AC7 SSC5D PLEC CDH23 RHOC DSCAM DYNC1H1 TUT1 AP2A2 ACTN4 CHRNG FANCA OR4K15 DNMT3A TPRA1 KMT2B SPTBN2 TBC1D25 ID1 TMC8 GLP2R USP45 CASZ1 TTN DMBT1 VWA2 DOCK6 PKP1 SLC29A4 GCKR TTC31 GJC1 SRCIN1 DHX8 KCNK1 MAGEL2 ZNF219 LEMD2 STOX1 SLC37A1 FYCO1 SH3TC2 PIGQ LIMK1 CDHR3 SETD6 SEZ6L ADAP1 CIITA POFUT1 INTS10
Column: 41398_2020_987_MOESM15_ESM.xlsx-Supplementary_Table_S4-Unnamed_2
Caption: Supplementary Tables

Genes (44): CDHR3 EFNA5 AAMP DYNC1H1 CNR1 RPS6KB1 KCNK1 PKP1 DNMT3A CSRNP1 SRCIN1 USP45 SSC5D VWA2 CHRNG CISH WDR77 SH3TC2 TTN DMBT1 SYNPO IL21R KMT2B LTB LRRC32 GPI CASZ1 MAGEL2 SCYL1 ID1 INTS10 TMC8 FYCO1 TBC1D25 LEMD2 ADAP1 STAB1 TONSL OR4K15 AP2A2 TBL3 STOX1 PLEC TPRA1
Column: 41398_2020_987_MOESM15_ESM.xlsx-Supplementary_Table_S5-Supplementary_Table_S5_Identification_of_genes_implicated_by_protein-coding_DNMs_in_schizophrenia_using_denovolyzeR
Caption: Supplementary Tables

Genes (8): SNX9 SDK1 MSI2 NBPF1 AACS GCNT2 DPYSL2 KCNQ1
Column: 41398_2020_987_MOESM15_ESM.xlsx-Supplementary_Table_S6-Unnamed_5
Caption: Supplementary Tables

Genes (12): MSI2 SDK1 SNX9 ZNF595 KCNQ1 GJC1 GCNT2 ZNF718 DPYSL2 H2AC7 AACS NBPF1
Column: 41398_2020_987_MOESM15_ESM.xlsx-Supplementary_Table_S7-Supplementary_Table_S7_Minimum_P_values_of_the_SNPs_mapped_to_the_potentially_detrimental_DNM_genes_in_SCZ_and_SCZ-associated_traits; 41398_2020_987_MOESM15_ESM.xlsx-Supplementary_Table_S8-Supplementary_Table_S8_Summary_of_the_potentially_detrimental_DNM_genes
Caption: Supplementary Tables

Genes (204): ATP1A1 PRKAR1A PPP4R4 NCAM2 SNX10 ATP6V1G2 GLS2 NEFH UBE2E2 STBD1 DRD5 EIF4EBP1 ENDOD1 IGF2BP1 XK SPRYD3 MAPT THEMIS RPS13 MCM7 SNCAIP SLC35F3 NDUFAF1 DLGAP5 OSTF1 PPM1H RASSF5 GPR158 IRAG2 POGZ DPYS CADPS2 NAP1L2 KCNS2 SCPEP1 CDC25A PCDH9 COL4A6 CSRP2 E2F7 LRRK2 MICAL2 KCNS3 KCNIP4 GDA TPD52 RTN4 SH3BP2 MAPK1 PGK1 SNURF IPCEF1 PCSK1 P4HTM RBM4B MKX NYNRIN KCNK1 NSF STEAP2 TGOLN2 LMBR1L BTBD3 SLC60A1 RAB40B CTXN3 HSPB3 LARP6 SIAE STXBP5L F8 GRM8 DNAJC12 SUSD4 AGO4 POU3F3 CCDC25 BTBD8 GYG1 NFE2L1 PFKFB2 ARID3B EPHB2 PRUNE2 LRP11 COQ10B RNF128 ZMAT4 RCAN2 NKIRAS1 MEX3A NIPAL3 PAH KALRN ENPP5 CRACDL SERINC3 HTR2A PWWP3B PRKX ATP6V1E1 SV2B MAP7D2 KLF9 ATL1 HLF MAP2K4 ART3 DPP10 ARPC5L HRH1 NT5DC2 NAPB AK5 HBG1 OMG SRGAP1 MRAP2 NES ANXA6 ETS2 MAST3 VSNL1 LGI1 GABRA1 FBN3 LGI3 NALCN EZH2 OTOGL PIMREG CACNB2 SIDT1 COPRS ATP5MG SPOCK3 DCHS1 GPR161 RUNX1T1 RGS4 DYNLT3 CISD1 FAM174A KCNG3 PTPN3 ERLEC1 PPP1R14B PSMG1 OSCP1 TRHDE TMSB15A ITM2B VXN EPHX4 IGF2BP2 SYNPO2 HPRT1 DEXI NETO1 HMOX2 PBRM1 MDK HTR5A TACC1 GRSF1 KRT222 ANXA7 ARL1 KIF26A CFAP52 DDAH2 NR3C1 ATAT1 GOT1 FZD2 DGKB RASGRF2 CPEB1 TOMM34 EHD3 MAP2K1 TUBA4A TESC KCTD8 IGF2BP3 SLC24A4 GATB NDRG3 GPC2 NDUFC2 ZMAT3 IMPA1 ANKRD42 PXDN TRIOBP SOX12 MBNL2 KCNAB1 PACSIN1 SLC12A5 KCNC2 SERPINF1 SLC7A14 COBL
Column: 41398_2020_987_MOESM15_ESM.xlsx-Supplementary_Table_S10-Supplementary_Table_S10_Genes_coexpressed_with_GJC1_in_prefrontal_cortex_from_269_individuals_of_BrainCloud_database
Caption: Supplementary Tables

Genes (10): SDK1 DPYSL2 GCNT2 SNX9 NBPF1 ZNF718 AACS KCNQ1 MSI2 ZNF595
Column: 41398_2020_Article_987.nxml--Gene_symbol
Caption: analyzes, coding DNM-implicated genes (GJC1 and HIST1H2AD, Supplementary Table S5) and DNM-burdened genes (Table **3**)  Genes significantly enriched with higher DNM burden in schizophrenia patients than unaffected siblingsDPYSL2NBPF1SDK1ZNF595ZNF718GCNT2SNX9KCNQ1AACSMSI2

Paper: PMC7463022
